Paper: PMC11739662
Source: Rummagene, which extracts columns of genes from supplementary tables. Genes are given as human symbols even where the study used another organism, and not in the table's order.

Column: EJI-55-e202451387-s001.pdf-1-CD14
Genes (5): CD163, CD80, CD86, CEACAM8, MRC1

Column: EJI-55-e202451387-s002.xlsx-Young_vs_Old-Gene_stable_ID
Genes (1659): AARS2, ABCA6, ABCC5, ABCF3, ABHD10, ABHD17B, ABI3, ABITRAM, ABLIM3, ACOX2, ACP5, ACSL1, ACSM3, ACVR2B, ADAM9, ADAMTS2, ADARB1, ADCY3, ADGRA2, ADGRG3, ADGRG5, ADM, ADNP, AFF2, AFF3, AFG2A, AGPAT5, AHCTF1, AKAP11, AKAP9, AKTIP, ALDH1B1, ALKBH1, ALKBH2, ALKBH8, ALOX12, ALOX5AP, ALPL, ALS2, AMBRA1, AMER1, AMOT, AMPH, ANG, ANKFY1, ANKRA2, ANKRD12, ANKRD13D, ANKRD28, ANKRD36C, ANKRD46, ANKRD50, ANKRD54, ANKRD9, ANPEP, ANXA1, ANXA2R, ANXA3, AP1G1, AP4B1, APBA1, APC, APCDD1, APEX1, APMAP, APOBEC3A, APOL6, APOOL, APPBP2, AQP9, AREG, ARHGAP6, ARHGEF10L, ARHGEF18, ARHGEF19, ARHGEF2, ARID2, ARID5B, ARIH1, ARL14EP, ARL4A, ARL6IP6, ARMCX1, ARRDC5, ARSB, ARVCF, ASGR1, ASGR2, ASH1L, ASPH, ASTE1, ASXL2, ATAD2, ATF3, ATF4, ATG14, ATL2, ATP7A, ATXN2, AZU1, B3GNT5, B4GALT5, BANP, BASP1, BAZ1B, BBS4, BCDIN3D, BCL11A, BCL2A1, BCL6, BCL7B, BCOR, BCORL1, BDH1, BEX3, BIRC2, BIRC3, BLOC1S1, BLOC1S3, BLOC1S5, BMAL2, BMF, BNIP2, BOD1L1, BORCS6, BORCS7, BORCS8, BRD1, BRD3, BTAF1, BTG3, BTN2A2, BTRC, BYSL, C10orf88, C11orf68, C11orf71, C17orf107, C1QA, C1QB, C1QC, C1RL, C1orf115, C1orf122, C1orf35, C1orf74, C2orf42, C3AR1, C5AR1, C5orf24, CACNA1A, CACNA2D3, CACNB3, CALHM2, CAMK1D, CAMP, CASP2, CAVIN2, CBLB, CBLL1, CBX2, CBX5, CBX8, CBY1, CCDC117, CCDC136, CCDC174, CCDC191, CCDC69, CCDC71L, CCDC77, CCL4, CCND2, CCNF, CCNT2, CCR1, CCR7, CCT6B, CCZ1, CD14, CD163, CD209, CD22, CD27, CD300E, CD4, CD55, CD58, CD63, CD72, CD82, CD83, CDC14B, CDC37L1, CDC42, CDC42BPA, CDC42EP3, CDC42EP4, CDIP1, CDK18, CDK5R1, CDK5RAP2, CDKAL1, CDKN1A, CDKN1B, CDKN2A, CDKN2AIP, CDKN2D, CEACAM3, CEACAM4, CECR2, CEP128, CEP19, CEP295, CEP68, CETP, CGAS, CHAMP1, CHCHD1, CHCHD7, CHD1, CHD6, CHD9, CHERP, CHRNE, CIITA, CIPC, CISH, CKAP2, CKS2, CLBA1, CLDN5, CLEC17A, CLEC2B, CLEC4D, CLEC4E, CLEC6A, CLIC2, CLK2, CLN8, CLU, CLYBL, CMTM5, CNBD2, CNOT4, COA7, COG8, COL9A2, COPS9, CORO2A, COX17, CPLANE1, CR1, CRADD, CREBZF, CRIP1, CRIP2, CRIP3, CRK, CRTAM, CRYBG3, CSE1L, CSF1, CSGALNACT1, CSNK1G1, CSRNP1, CST7, CSTF1, CSTF2T, CTCF, CTNND1, CTSL, CTTN, CTTNBP2NL, CTU1, CWF19L2, CXCL1, CXCL11, CXCL16, CXCL8, CXCR1, CXCR4, CYB5R2, CYB5R5, CYP1B1, CYP27A1, CYP2S1, CYP4F3, CYP4V2, CYSLTR2, CYSTM1, CYTIP, DAB2, DAGLA, DAGLB, DAPK2, DBI, DBP, DBT, DCAF1, DCAF4, DCHS1, DCUN1D4, DDA1, DDAH2, DDHD1, DDIT3, DDX10, DDX20, DDX28, DDX31, DDX3X, DDX5, DDX51, DDX56, DEPDC5, DGAT2, DGKG, DHCR24, DHX30, DHX36, DISC1, DISP1, DLG4, DMTN, DNAJB14, DNAJB9, DNASE2, DOLK, DOP1A, DPF2, DPY19L3, DRAM1, DSC2, DST, DSTYK, DUSP10, DYNC2I1, DYRK1B, DYSF, E4F1, EAF2, EARS2, EDEM1, EDNRB, EED, EEF2K, EEIG1, EGR3, EHBP1, EHD4, EHMT2, EME2, EMP1, ENC1, EPAS1, EPHB4, EPM2AIP1, ERAP2, ERBB2, ERCC4, ERCC5, ERCC6, EREG, ERO1A, ERV3-1, ESAM, ESF1, ETV3, ETV7, EVA1C, EXD3, EXOC8, EYA3, F12, F5, FAM107B, FAM110A, FAM117B, FAM120B, FAM120C, FAM135A, FAM13B, FAM151B, FAM174A, FAM20A, FAM217B, FAM219B, FAM222B, FAM228B, FAM241A, FAM43A, FAM50B, FAM53C, FAM78A, FAM89A, FANCF, FANCL, FAS, FASTKD2, FAXDC2, FBXL18, FBXO30, FBXO31, FBXO44, FBXO5, FBXO9, FBXW8, FCAR, FCER1A, FCER1G, FCGBP, FCGR1A, FCGR2A, FCGR2B, FCGR3A, FCGR3B, FCHO1, FCMR, FEM1C, FFAR2, FGD6, FGFBP3, FGFR1OP2, FHL1, FICD, FIGNL1, FITM2, FIZ1, FKBP11, FKBP1B, FKTN, FLOT1, FLT3, FMNL2, FN1, FNBP1L, FNIP2, FOSB, FOSL1, FOXRED2, FPR1, FPR2, FRMD8, FSTL3, FXR2, FZD2, G0S2, G2E3, GAB1, GABARAPL1, GADD45B, GALC, GAS6, GASK1B, GATA3, GATAD2B, GATM, GCA, GCHFR, GCN1, GDAP1, GDPGP1, GEMIN5, GEMIN7, GFRA2, GIGYF2, GIMAP5, GIN1, GINS3, GK, GLCCI1, GLIPR2, GLT1D1, GNAZ, GNG11, GNG5, GNG7, GOLGA4, GOLM1, GOLM2, GOLPH3L, GOPC, GP9, GPATCH1, GPATCH2, GPATCH2L, GPATCH4, GPBAR1, GPC4, GPCPD1, GPER1, GPR160, GPR183, GPR27, GPRIN1, GRAMD1B, GRAMD4, GRAP2, GRIN2D, GRK4, GRPEL2, GRWD1, GSPT2, GSR, GTF2A2, GTPBP10, GTPBP3, H1-0, H1-2, H2AC6, H2AJ, H2BC12, H2BC21, H2BC5, H3-3B, HAUS3, HBEGF, HCAR2, HCAR3, HCFC2, HDAC9, HDX, HEATR1, HEATR5A, HEATR5B, HEATR6, HECA, HECTD1, HECTD3, HGH1, HHEX, HILPDA, HINFP, HIVEP3, HLA-DOA, HLTF, HLX, HMG20A, HMGB2, HMGB3, HMGN4, HMGXB4, HNRNPDL, HP, HP1BP3, HPGD, HPSE, HSBP1L1, HSD3B7, HSF2, HSPA1B, HSPB1, HSPG2, HSPH1, HTR7, HTRA1, HYLS1, ID1, IDI1, IER5L, IFI30, IFIT5, IFITM2, IFT172, IFT70A, IGF2R, IGIP, IKZF3, IL1R2, IL1RAP, IL31RA, IL6ST, IMPDH2, INTS5, INTS7, IP6K1, IPO11, IQSEC1, IRF4, ITGA1, ITGA2B, ITGA7, ITGAE, ITGB3, ITGB5, ITPRIPL2, JADE1, JADE2, JADE3, JCHAIN, JKAMP, JMJD6, JRK, JUND, JUP, KAT2B, KAT6A, KATNAL1, KBTBD6, KBTBD7, KCNG2, KCNH3, KCNJ2, KCNK7, KCNMB1, KCTD6, KDM8, KIAA1958, KICS2, KIF20B, KIFAP3, KIFBP, KIFC3, KL, KLF10, KLF11, KLF12, KLF4, KLF5, KLF6, KLF9, KLHDC8B, KLHL20, KLHL24, KLHL25, KLHL26, KLHL30, KLHL9, KLLN, KLRB1, KMT5A, KNOP1, KREMEN1, KRI1, KRT10, KRT7, L3MBTL1, LAMC1, LARP4, LBX2, LCMT2, LCN2, LDLR, LDLRAD4, LEF1, LEMD3, LENG9, LGMN, LGR4, LILRA5, LILRA6, LILRB1, LIMD1, LIN7C, LIN9, LIPN, LNX2, LOC128125822, LONRF1, LRCH3, LRFN1, LRG1, LRIG2, LRP12, LRRC24, LSG1, LSM1, LSM11, LTBP1, LXN, LY6G5C, LY96, LYAR, LYSMD3, MAFB, MAFF, MAGOH, MAN1A1, MANBAL, MAOA, MAP1LC3A, MAP1LC3B, MAP3K21, MAP3K4, MAP3K5, MAP3K8, MAP4K1, MAP4K3, MAPK13, MAPK6, MARCO, MARS2, MBLAC2, MBNL2, MCEMP1, MCM2, MCTP2, MDC1, MDM4, MED10, MED17, MED18, MED23, MELTF, MERTK, METRNL, METTL1, METTL14, METTL15, METTL18, MFAP1, MFGE8, MFSD2A, MGA, MGAM, MIDN, MIEF1, MIEN1, MLEC, MLYCD, MMAA, MMACHC, MMD, MME, MMP17, MMP19, MMP25, MMP9, MOAP1, MOB4, MOCS3, MORN2, MPIG6B, MPZ, MRFAP1L1, MRM1, MRPL33, MRPL50, MRPL54, MRTFB, MS4A1, MS4A4A, MSANTD2, MSANTD4, MSH6, MSL1, MT1F, MT1X, MT2A, MTAP, MTARC1, MTARC2, MTERF1, MTHFS, MTO1, MTR, MTRFR, MTSS1, MXD1, MYB, MYBBP1A, MYCL, MYL12B, MYL6B, MYL9, MYLIP, MYLK, MYO1A, NAA25, NAA30, NAF1, NAGS, NAIP, NAMPT, NAT10, NAV1, NBAS, NCBP2AS2, NCF4, NCOA2, NCOA5, NDUFAF4, NDUFB3, NEDD4L, NEFH, NEGR1, NEK8, NELFA, NEMP1, NEU3, NEURL1, NFATC2, NFE2L2, NFIL3, NFKBIA, NFKBIB, NFKBIZ, NFX1, NHLRC1, NHS, NHSL2, NIBAN3, NID1, NKRF, NKTR, NLE1, NMNAT2, NOC3L, NOD2, NOL11, NOL6, NOL8, NOP10, NOP9, NOTCH3, NPAT, NPL, NR1D2, NR2C1, NR2C2, NR3C2, NR4A1, NR4A2, NR4A3, NR6A1, NRDE2, NRN1, NSUN4, NT5DC2, NUDT7, NUFIP1, NUP153, NUP160, NUP35, NUP50, NVL, NXF1, OBI1, ODAD3, ODC1, OGT, OLFML2B, OPHN1, ORM1, OSBP, OSGEPL1, OSTM1, OTUB2, OTUD1, OXER1, OXSM, P2RX4, P2RY2, PABIR1, PAIP2B, PANX2, PAPSS2, PAQR7, PAQR8, PARM1, PARP14, PARS2, PATZ1, PAX5, PCBD2, PCED1B, PCSK5, PCSK6, PDCD11, PDCD7, PDE5A, PDE6D, PDIK1L, PDK4, PDLIM1, PDZK1IP1, PEAR1, PEBP1, PECR, PELI3, PER3, PEX12, PEX13, PF4, PFAS, PFKFB2, PFKFB3, PFKP, PGBD2, PGM3, PGS1, PHACTR1, PHAX, PHC2, PHF20, PHGDH, PHIP, PHLDA1, PHLDA2, PHLDB3, PHOSPHO1, PIAS1, PID1, PIM1, PIM3, PIP4K2C, PKN2, PLAC8, PLAUR, PLB1, PLBD1, PLCD3, PLCG1, PLD4, PLEKHF1, PLEKHG2, PLIN2, PLK3, PLSCR1, PML, PMP22, PMS2, PNMA1, PNPO, PODNL1, POFUT2, POLE4, POLG2, POLR1A, POLR1B, POLR1C, POLR1E, POLR1G, POLR2L, POLR3A, POLR3B, POLR3D, POLRMT, POP1, POU2F1, PPAN, PPARG, PPAT, PPBP, PPIL4, PPM1D, PPM1F, PPM1K, PPM1N, PPP1R10, PPP1R15A, PPP1R15B, PPP1R3D, PPP2R2A, PPP2R3A, PPP2R5B, PPWD1, PRAG1, PRDM10, PRDM11, PRDM2, PRDX2, PRICKLE3, PRKAR1A, PRKAR2B, PRKD2, PRLR, PROCR, PROK2, PROS1, PRR12, PRR14L, PRR16, PRR7, PSPC1, PSRC1, PTCD2, PTCD3, PTCRA, PTGER2, PTGES, PTGFRN, PTGIR, PTGR1, PTK6, PTP4A3, PTPN4, PTS, PUM1, PUM3, PWWP2B, QSER1, QTRT2, RAB13, RAB3A, RAB44, RAB5IF, RABEP1, RAD50, RAD54L2, RANBP2, RAP2C, RASGEF1B, RASSF3, RBAK, RBBP5, RBM12B, RBM4, RBM43, RBM48, RDH10, RDH13, REEP6, RETN, RFC3, RFWD3, RFX1, RFX2, RFX3, RFX7, RGCC, RGL4, RGMA, RIF1, RIMBP3, RINT1, RIOK1, RIOX1, RLIG1, RNASE1, RNASE2, RNF11, RNF111, RNF139, RNF141, RNF144A, RNF152, RNF208, RNF217, RNF227, RNF7, RPAP1, RPGRIP1, RPP14, RPP38, RPRD1B, RPS19BP1, RPS6KA2, RPS6KA5, RPTOR, RPUSD2, RRAS, RRP1B, RRP8, RRP9, RRS1, RSBN1L, RSF1, RTL10, RTTN, RUNDC1, RWDD2A, RYR1, S100A10, S100A12, S100A8, S100A9, S100P, S1PR2, SACK1G, SACS, SAFB, SAMSN1, SARS2, SART3, SASS6, SAT1, SCAF4, SCARF2, SCFD2, SCO1, SCUBE1, SDC2, SDC4, SEC22A, SEC24B, SEL1L3, SELENOK, SELENOM, SELENOS, SELENOT, SELP, SEMA6B, SEMA7A, SENP8, SEPSECS, SERAC1, SERINC2, SERINC5, SERPINB2, SERPINF2, SETD6, SETDB1, SFMBT1, SFXN2, SGK1, SH3BGRL2, SH3RF1, SHPRH, SIAE, SIAH1, SIGLEC16, SIN3A, SIPA1L2, SIRT1, SKOR1, SLC12A2, SLC16A7, SLC19A2, SLC20A1, SLC25A20, SLC25A30, SLC25A36, SLC25A38, SLC26A11, SLC26A2, SLC26A8, SLC2A11, SLC2A3, SLC2A8, SLC30A1, SLC33A1, SLC38A12, SLC39A13, SLC39A8, SLC46A2, SLC47A1, SLC49A4, SLC4A7, SLC5A3, SLC6A6, SLC6A8, SLC75A1, SLC9D1, SLFN5, SLITRK4, SLX4, SMAD4, SMAD5, SMAGP, SMCR8, SMG8, SMIM3, SMN1, SMOX, SMPD3, SMPDL3A, SMURF1, SNAI3, SOCS3, SORBS3, SOWAHD, SOX12, SOX4, SPATA2L, SPATC1L, SPIDR, SPIN3, SPIN4, SPN, SPNS3, SPRED2, SPRY2, SPTB, SQLE, SRCAP, SRF, SRFBP1, SRGAP3, SRGN, SRI, SRRD, SRSF5, ST14, ST6GAL1, ST6GALNAC3, STAC3, STAMBPL1, STARD13, STARD4, STARD8, STK17B, STK32B, STX11, STX16, STX2, STX3, SUFU, SULT1B1, SUPV3L1, SURF6, SUV39H1, SVIP, SYN1, SYNGAP1, SYNJ2, SYNRG, SYP, TACSTD2, TADA1, TAF1A, TAF2, TAF4B, TAF5, TAF8, TAGAP, TAGLN2, TAL1, TAMALIN, TASOR2, TBC1D24, TBC1D8, TCEANC, TCF4, TCF7, TCN2, TCTA, TDRD9, TEF, TENT4A, TENT5A, TEX10, TFAP2E, TFAP4, TGFA, TGS1, THAP3, THAP6, THBS1, THEM4, THNSL1, TIAM2, TICAM2, TIFAB, TIGAR, TIGD2, TIGD3, TIMM23B, TIMP1, TLR6, TM2D1, TM7SF2, TMEM131L, TMEM158, TMEM165, TMEM167B, TMEM170B, TMEM177, TMEM181, TMEM186, TMEM201, TMEM223, TMEM229B, TMEM255A, TMEM38A, TMEM40, TMEM45B, TMEM71, TMEM81, TMEM86A, TMEM88, TMEM8B, TMEM97, TMIGD3, TMT1B, TMUB2, TNFAIP6, TNFRSF10D, TNFRSF11A, TNFRSF12A, TNFSF14, TNFSF4, TNKS, TNNT1, TOB2, TOGARAM1, TOP1MT, TOPORS, TP53, TP53I3, TP53INP2, TP53RK, TPD52L2, TPST1, TPST2, TRAF5, TRANK1, TREM1, TREML1, TREML2, TRIB1, TRIM13, TRIM23, TRIM3, TRIM32, TRIM35, TRIM38, TRIM4, TRIM56, TRIM58, TRIM59, TRIM65, TRMO, TRMT10B, TRMT13, TRMT5, TRMT6, TRUB1, TSC1, TSC22D3, TSEN2, TSLIG3B, TSPAN2, TSPAN9, TSPYL1, TSTD2, TTC21A, TTC28, TTC32, TTI1, TTLL11, TUBA1A, TUBA1B, TUBA1C, TUBB1, TUBB2A, TUBB4B, TUT1, TWF1, TWNK, TXNRD3, UBALD2, UBE2F, UBE2J1, UBE2O, UBE3D, UBL5, UBR2, UBTD1, UBXN2A, UFM1, UGCG, UMPS, UNKL, UPP1, URB1, URB2, USB1, USP10, USP11, USP14, USP27X, USP28, USP31, USP35, USP42, USP49, USP54, USPL1, UTP15, UTP20, UTP23, UTP25, UTRN, VAMP2, VAMP5, VCAN, VMO1, VNN1, VNN2, VSIG4, VWA5A, WASF1, WDCP, WDHD1, WDR17, WDR25, WDR3, WDR36, WDR47, WDR5B, WDR75, WDR89, WDR91, WIPI1, WNT5B, WNT6, WRN, WWC3, XAB2, XPNPEP2, XPO5, XYLB, YKT6, YPEL5, ZBED3, ZBED5, ZBTB11, ZBTB20, ZBTB21, ZBTB22, ZBTB26, ZBTB3, ZBTB33, ZBTB38, ZBTB39, ZBTB40, ZBTB41, ZBTB45, ZBTB46, ZBTB5, ZBTB6, ZC3H10, ZC3H12A, ZC3H12C, ZC3H18, ZC3H6, ZCCHC10, ZCCHC24, ZCCHC4, ZCCHC8, ZDHHC20, ZFAND2A, ZFP14, ZFP3, ZFP30, ZFP36L2, ZFP62, ZFP82, ZFP90, ZFP92, ZFYVE1, ZFYVE26, ZKSCAN2, ZKSCAN4, ZKSCAN8, ZMYM4, ZMYND15, ZMYND8, ZNF101, ZNF107, ZNF12, ZNF121, ZNF124, ZNF132, ZNF134, ZNF138, ZNF14, ZNF141, ZNF148, ZNF155, ZNF16, ZNF160, ZNF169, ZNF17, ZNF175, ZNF180, ZNF181, ZNF182, ZNF184, ZNF189, ZNF197, ZNF2, ZNF200, ZNF202, ZNF212, ZNF217, ZNF22, ZNF222, ZNF224, ZNF225, ZNF230, ZNF232, ZNF234, ZNF235, ZNF24, ZNF248, ZNF250, ZNF253, ZNF254, ZNF256, ZNF264, ZNF273, ZNF275, ZNF283, ZNF292, ZNF3, ZNF302, ZNF304, ZNF322, ZNF324B, ZNF329, ZNF331, ZNF337, ZNF33A, ZNF33B, ZNF343, ZNF345, ZNF347, ZNF35, ZNF354C, ZNF366, ZNF37A, ZNF383, ZNF394, ZNF396, ZNF397, ZNF398, ZNF41, ZNF416, ZNF417, ZNF419, ZNF420, ZNF426, ZNF43, ZNF430, ZNF431, ZNF432, ZNF436, ZNF439, ZNF440, ZNF441, ZNF445, ZNF449, ZNF461, ZNF48, ZNF480, ZNF486, ZNF490, ZNF500, ZNF506, ZNF510, ZNF518A, ZNF525, ZNF526, ZNF527, ZNF528, ZNF529, ZNF530, ZNF543, ZNF544, ZNF546, ZNF547, ZNF549, ZNF550, ZNF551, ZNF552, ZNF554, ZNF555, ZNF557, ZNF562, ZNF563, ZNF565, ZNF566, ZNF57, ZNF570, ZNF574, ZNF582, ZNF584, ZNF587, ZNF594, ZNF595, ZNF597, ZNF600, ZNF605, ZNF606, ZNF614, ZNF615, ZNF616, ZNF618, ZNF619, ZNF623, ZNF624, ZNF627, ZNF628, ZNF629, ZNF641, ZNF644, ZNF646, ZNF649, ZNF652, ZNF653, ZNF671, ZNF674, ZNF675, ZNF677, ZNF678, ZNF680, ZNF689, ZNF69, ZNF691, ZNF696, ZNF7, ZNF70, ZNF701, ZNF703, ZNF710, ZNF713, ZNF721, ZNF736, ZNF738, ZNF74, ZNF740, ZNF749, ZNF761, ZNF764, ZNF766, ZNF770, ZNF772, ZNF773, ZNF775, ZNF776, ZNF780A, ZNF782, ZNF785, ZNF786, ZNF79, ZNF790, ZNF791, ZNF8, ZNF81, ZNF813, ZNF814, ZNF816, ZNF823, ZNF829, ZNF830, ZNF836, ZNF84, ZNF841, ZNF845, ZNF875, ZNF888, ZNF91, ZNF92, ZNF93, ZNFX1, ZNG1A, ZNHIT2, ZRANB3, ZSCAN12, ZSCAN18, ZSCAN2, ZSCAN26, ZSWIM3, ZXDA, ZXDB, ZZZ3

Column: EJI-55-e202451387-s002.xlsx-Young_vs_Old-Gene_name
Genes (1659): AARS2, ABCA6, ABCC5, ABCF3, ABHD10, ABHD17B, ABI3, ABITRAM, ABLIM3, ACOX2, ACP5, ACSL1, ACSM3, ACVR2B, ADAM9, ADAMTS2, ADARB1, ADCY3, ADGRA2, ADGRG3, ADGRG5, ADM, ADNP, AFF2, AFF3, AFG2A, AGPAT5, AHCTF1, AKAP11, AKAP9, AKTIP, ALDH1B1, ALKBH1, ALKBH2, ALKBH8, ALOX12, ALOX5AP, ALPL, ALS2, AMBRA1, AMER1, AMOT, AMPH, ANG, ANKFY1, ANKRA2, ANKRD12, ANKRD13D, ANKRD28, ANKRD36C, ANKRD46, ANKRD50, ANKRD54, ANKRD9, ANPEP, ANXA1, ANXA2R, ANXA3, AP1G1, AP4B1, APBA1, APC, APCDD1, APEX1, APMAP, APOBEC3A, APOL6, APOOL, APPBP2, AQP9, AREG, ARHGAP6, ARHGEF10L, ARHGEF18, ARHGEF19, ARHGEF2, ARID2, ARID5B, ARIH1, ARL14EP, ARL4A, ARL6IP6, ARMCX1, ARRDC5, ARSB, ARVCF, ASGR1, ASGR2, ASH1L, ASPH, ASTE1, ASXL2, ATAD2, ATF3, ATF4, ATG14, ATL2, ATP7A, ATXN2, AZU1, B3GNT5, B4GALT5, BANP, BASP1, BAZ1B, BBS4, BCDIN3D, BCL11A, BCL2A1, BCL6, BCL7B, BCOR, BCORL1, BDH1, BEX3, BIRC2, BIRC3, BLOC1S1, BLOC1S3, BLOC1S5, BMAL2, BMF, BNIP2, BOD1L1, BORCS6, BORCS7, BORCS8, BRD1, BRD3, BTAF1, BTG3, BTN2A2, BTRC, BYSL, C10orf88, C11orf68, C11orf71, C17orf107, C1QA, C1QB, C1QC, C1RL, C1orf115, C1orf122, C1orf35, C1orf74, C2orf42, C3AR1, C5AR1, C5orf24, CACNA1A, CACNA2D3, CACNB3, CALHM2, CAMK1D, CAMP, CASP2, CAVIN2, CBLB, CBLL1, CBX2, CBX5, CBX8, CBY1, CCDC117, CCDC136, CCDC174, CCDC191, CCDC69, CCDC71L, CCDC77, CCL4, CCND2, CCNF, CCNT2, CCR1, CCR7, CCT6B, CCZ1, CD14, CD163, CD209, CD22, CD27, CD300E, CD4, CD55, CD58, CD63, CD72, CD82, CD83, CDC14B, CDC37L1, CDC42, CDC42BPA, CDC42EP3, CDC42EP4, CDIP1, CDK18, CDK5R1, CDK5RAP2, CDKAL1, CDKN1A, CDKN1B, CDKN2A, CDKN2AIP, CDKN2D, CEACAM3, CEACAM4, CECR2, CEP128, CEP19, CEP295, CEP68, CETP, CGAS, CHAMP1, CHCHD1, CHCHD7, CHD1, CHD6, CHD9, CHERP, CHRNE, CIITA, CIPC, CISH, CKAP2, CKS2, CLBA1, CLDN5, CLEC17A, CLEC2B, CLEC4D, CLEC4E, CLEC6A, CLIC2, CLK2, CLN8, CLU, CLYBL, CMTM5, CNBD2, CNOT4, COA7, COG8, COL9A2, COPS9, CORO2A, COX17, CPLANE1, CR1, CRADD, CREBZF, CRIP1, CRIP2, CRIP3, CRK, CRTAM, CRYBG3, CSE1L, CSF1, CSGALNACT1, CSNK1G1, CSRNP1, CST7, CSTF1, CSTF2T, CTCF, CTNND1, CTSL, CTTN, CTTNBP2NL, CTU1, CWF19L2, CXCL1, CXCL11, CXCL16, CXCL8, CXCR1, CXCR4, CYB5R2, CYB5R5, CYP1B1, CYP27A1, CYP2S1, CYP4F3, CYP4V2, CYSLTR2, CYSTM1, CYTIP, DAB2, DAGLA, DAGLB, DAPK2, DBI, DBP, DBT, DCAF1, DCAF4, DCHS1, DCUN1D4, DDA1, DDAH2, DDHD1, DDIT3, DDX10, DDX20, DDX28, DDX31, DDX3X, DDX5, DDX51, DDX56, DEPDC5, DGAT2, DGKG, DHCR24, DHX30, DHX36, DISC1, DISP1, DLG4, DMTN, DNAJB14, DNAJB9, DNASE2, DOLK, DOP1A, DPF2, DPY19L3, DRAM1, DSC2, DST, DSTYK, DUSP10, DYNC2I1, DYRK1B, DYSF, E4F1, EAF2, EARS2, EDEM1, EDNRB, EED, EEF2K, EEIG1, EGR3, EHBP1, EHD4, EHMT2, EME2, EMP1, ENC1, EPAS1, EPHB4, EPM2AIP1, ERAP2, ERBB2, ERCC4, ERCC5, ERCC6, EREG, ERO1A, ERV3-1, ESAM, ESF1, ETV3, ETV7, EVA1C, EXD3, EXOC8, EYA3, F12, F5, FAM107B, FAM110A, FAM117B, FAM120B, FAM120C, FAM135A, FAM13B, FAM151B, FAM174A, FAM20A, FAM217B, FAM219B, FAM222B, FAM228B, FAM241A, FAM43A, FAM50B, FAM53C, FAM78A, FAM89A, FANCF, FANCL, FAS, FASTKD2, FAXDC2, FBXL18, FBXO30, FBXO31, FBXO44, FBXO5, FBXO9, FBXW8, FCAR, FCER1A, FCER1G, FCGBP, FCGR1A, FCGR2A, FCGR2B, FCGR3A, FCGR3B, FCHO1, FCMR, FEM1C, FFAR2, FGD6, FGFBP3, FGFR1OP2, FHL1, FICD, FIGNL1, FITM2, FIZ1, FKBP11, FKBP1B, FKTN, FLOT1, FLT3, FMNL2, FN1, FNBP1L, FNIP2, FOSB, FOSL1, FOXRED2, FPR1, FPR2, FRMD8, FSTL3, FXR2, FZD2, G0S2, G2E3, GAB1, GABARAPL1, GADD45B, GALC, GAS6, GASK1B, GATA3, GATAD2B, GATM, GCA, GCHFR, GCN1, GDAP1, GDPGP1, GEMIN5, GEMIN7, GFRA2, GIGYF2, GIMAP5, GIN1, GINS3, GK, GLCCI1, GLIPR2, GLT1D1, GNAZ, GNG11, GNG5, GNG7, GOLGA4, GOLM1, GOLM2, GOLPH3L, GOPC, GP9, GPATCH1, GPATCH2, GPATCH2L, GPATCH4, GPBAR1, GPC4, GPCPD1, GPER1, GPR160, GPR183, GPR27, GPRIN1, GRAMD1B, GRAMD4, GRAP2, GRIN2D, GRK4, GRPEL2, GRWD1, GSPT2, GSR, GTF2A2, GTPBP10, GTPBP3, H1-0, H1-2, H2AC6, H2AJ, H2BC12, H2BC21, H2BC5, H3-3B, HAUS3, HBEGF, HCAR2, HCAR3, HCFC2, HDAC9, HDX, HEATR1, HEATR5A, HEATR5B, HEATR6, HECA, HECTD1, HECTD3, HGH1, HHEX, HILPDA, HINFP, HIVEP3, HLA-DOA, HLTF, HLX, HMG20A, HMGB2, HMGB3, HMGN4, HMGXB4, HNRNPDL, HOMEZ, HP, HP1BP3, HPGD, HPSE, HSBP1L1, HSD3B7, HSF2, HSPA1B, HSPB1, HSPG2, HSPH1, HTR7, HTRA1, HYLS1, ID1, IDI1, IER5L, IFI30, IFIT5, IFITM2, IFT172, IFT70A, IGF2R, IGIP, IKZF3, IL1R2, IL1RAP, IL31RA, IL6ST, IMPDH2, INTS5, INTS7, IP6K1, IPO11, IQSEC1, IRF4, ITGA1, ITGA2B, ITGA7, ITGAE, ITGB3, ITGB5, ITPRIPL2, JADE1, JADE2, JADE3, JCHAIN, JKAMP, JMJD6, JRK, JUND, JUP, KAT2B, KAT6A, KATNAL1, KBTBD6, KBTBD7, KCNG2, KCNH3, KCNJ2, KCNK7, KCNMB1, KCTD6, KDM8, KIAA1958, KICS2, KIF20B, KIFAP3, KIFBP, KIFC3, KL, KLF10, KLF11, KLF12, KLF4, KLF5, KLF6, KLF9, KLHDC8B, KLHL20, KLHL24, KLHL25, KLHL26, KLHL30, KLHL9, KLLN, KLRB1, KMT5A, KNOP1, KREMEN1, KRI1, KRT10, KRT7, L3MBTL1, LAMC1, LARP4, LBX2, LCMT2, LCN2, LDLR, LDLRAD4, LEF1, LEMD3, LENG9, LGMN, LGR4, LILRA5, LILRA6, LILRB1, LIMD1, LIN7C, LIN9, LIPN, LNX2, LONRF1, LRCH3, LRFN1, LRG1, LRIG2, LRP12, LRRC24, LSG1, LSM1, LSM11, LTBP1, LXN, LY6G5C, LY96, LYAR, LYSMD3, MAFB, MAFF, MAGOH, MAN1A1, MANBAL, MAOA, MAP1LC3A, MAP1LC3B, MAP3K21, MAP3K4, MAP3K5, MAP3K8, MAP4K1, MAP4K3, MAPK13, MAPK6, MARCO, MARS2, MBLAC2, MBNL2, MCEMP1, MCM2, MCTP2, MDC1, MDM4, MED10, MED17, MED18, MED23, MELTF, MERTK, METRNL, METTL1, METTL14, METTL15, METTL18, MFAP1, MFGE8, MFSD2A, MGA, MGAM, MIDN, MIEF1, MIEN1, MLEC, MLYCD, MMAA, MMACHC, MMD, MME, MMP17, MMP19, MMP25, MMP9, MOAP1, MOB4, MOCS3, MORN2, MPIG6B, MPZ, MRFAP1L1, MRM1, MRPL33, MRPL50, MRPL54, MRTFB, MS4A1, MS4A4A, MSANTD2, MSANTD4, MSH6, MSL1, MT-ND6, MT1F, MT1X, MT2A, MTAP, MTERF1, MTHFS, MTO1, MTR, MTRFR, MTSS1, MXD1, MYB, MYBBP1A, MYCL, MYL12B, MYL6B, MYL9, MYLIP, MYLK, MYO1A, NAA25, NAA30, NAF1, NAGS, NAIP, NAMPT, NAT10, NAV1, NBAS, NCBP2AS2, NCF4, NCOA2, NCOA5, NDUFAF4, NDUFB3, NEDD4L, NEFH, NEGR1, NEK8, NELFA, NEMP1, NEU3, NEURL1, NFATC2, NFE2L2, NFIL3, NFKBIA, NFKBIB, NFKBIZ, NFX1, NHLRC1, NHS, NHSL2, NIBAN3, NID1, NKRF, NKTR, NLE1, NMNAT2, NOC3L, NOD2, NOL11, NOL6, NOL8, NOP10, NOP9, NOTCH3, NPAT, NPL, NR1D2, NR2C1, NR2C2, NR3C2, NR4A1, NR4A2, NR4A3, NR6A1, NRDE2, NRN1, NSUN4, NT5DC2, NUDT7, NUFIP1, NUP153, NUP160, NUP35, NUP50, NVL, NXF1, OBI1, ODAD3, ODC1, OGT, OLFML2B, OPHN1, ORM1, OSBP, OSGEPL1, OSTM1, OTUB2, OTUD1, OXER1, OXSM, P2RX4, P2RY2, PABIR1, PAIP2B, PANX2, PAPSS2, PAQR7, PAQR8, PARM1, PARP14, PARS2, PATZ1, PAX5, PCBD2, PCED1B, PCSK5, PCSK6, PDCD11, PDCD7, PDE5A, PDE6D, PDIK1L, PDK4, PDLIM1, PDZK1IP1, PEAR1, PEBP1, PECR, PELI3, PER3, PEX12, PEX13, PF4, PFAS, PFKFB2, PFKFB3, PFKP, PGBD2, PGM3, PGS1, PHACTR1, PHAX, PHC2, PHF20, PHGDH, PHIP, PHLDA1, PHLDA2, PHLDB3, PHOSPHO1, PIAS1, PID1, PIM1, PIM3, PIP4K2C, PKN2, PLAC8, PLAUR, PLB1, PLBD1, PLCD3, PLCG1, PLD4, PLEKHF1, PLEKHG2, PLIN2, PLK3, PLSCR1, PML, PMP22, PMS2, PNMA1, PNPO, PODNL1, POFUT2, POLE4, POLG2, POLR1A, POLR1B, POLR1C, POLR1E, POLR1G, POLR2L, POLR3A, POLR3B, POLR3D, POLRMT, POP1, POU2F1, PPAN, PPARG, PPAT, PPBP, PPIL4, PPM1D, PPM1F, PPM1K, PPM1N, PPP1R10, PPP1R15A, PPP1R15B, PPP1R3D, PPP2R2A, PPP2R3A, PPP2R5B, PPWD1, PRAG1, PRDM10, PRDM11, PRDM2, PRDX2, PRICKLE3, PRKAR1A, PRKAR2B, PRKD2, PRLR, PROCR, PROK2, PROS1, PRR12, PRR14L, PRR16, PRR7, PSPC1, PSRC1, PTCD2, PTCD3, PTCRA, PTGER2, PTGES, PTGFRN, PTGIR, PTGR1, PTK6, PTP4A3, PTPN4, PTS, PUM1, PUM3, PWWP2B, QSER1, QTRT2, RAB13, RAB3A, RAB44, RAB5IF, RABEP1, RAD50, RAD54L2, RANBP2, RAP2C, RASGEF1B, RASSF3, RBAK, RBBP5, RBM12B, RBM4, RBM43, RBM48, RDH10, RDH13, REEP6, RETN, RFC3, RFWD3, RFX1, RFX2, RFX3, RFX7, RGCC, RGL4, RGMA, RIF1, RIMBP3, RINT1, RIOK1, RIOX1, RLIG1, RNASE1, RNASE2, RNF11, RNF111, RNF139, RNF141, RNF144A, RNF152, RNF208, RNF217, RNF227, RNF7, RPAP1, RPGRIP1, RPP14, RPP38, RPRD1B, RPS19BP1, RPS6KA2, RPS6KA5, RPTOR, RPUSD2, RRAS, RRP1B, RRP8, RRP9, RRS1, RSBN1L, RSF1, RTL10, RTTN, RUNDC1, RWDD2A, RYR1, S100A10, S100A12, S100A8, S100A9, S100P, S1PR2, SACK1G, SACS, SAFB, SAMSN1, SARS2, SART3, SASS6, SAT1, SCAF4, SCARF2, SCFD2, SCO1, SCUBE1, SDC2, SDC4, SEC22A, SEC24B, SEL1L3, SELENOK, SELENOM, SELENOS, SELENOT, SELP, SEMA6B, SEMA7A, SENP8, SEPSECS, SERAC1, SERINC2, SERINC5, SERPINB2, SERPINF2, SETD6, SETDB1, SFMBT1, SFXN2, SGK1, SH3BGRL2, SH3RF1, SHPRH, SIAE, SIAH1, SIGLEC16, SIN3A, SIPA1L2, SIRT1, SKOR1, SLC12A2, SLC16A7, SLC19A2, SLC20A1, SLC25A20, SLC25A30, SLC25A36, SLC25A38, SLC26A11, SLC26A2, SLC26A8, SLC2A11, SLC2A3, SLC2A8, SLC30A1, SLC33A1, SLC38A12, SLC39A13, SLC39A8, SLC46A2, SLC47A1, SLC49A4, SLC4A7, SLC5A3, SLC6A6, SLC6A8, SLC75A1, SLC9D1, SLFN5, SLITRK4, SLX4, SMAD4, SMAD5, SMAGP, SMCR8, SMG8, SMIM3, SMN1, SMOX, SMPD3, SMPDL3A, SMURF1, SNAI3, SOCS3, SOD2, SORBS3, SOWAHD, SOX12, SOX4, SPATA2L, SPATC1L, SPIDR, SPIN3, SPIN4, SPN, SPNS3, SPRED2, SPRY2, SPTB, SQLE, SRCAP, SRF, SRFBP1, SRGAP3, SRGN, SRI, SRRD, SRSF5, ST14, ST6GAL1, ST6GALNAC3, STAC3, STAMBPL1, STARD13, STARD4, STARD8, STK17B, STK32B, STX11, STX16, STX2, STX3, SUFU, SULT1B1, SUPV3L1, SURF6, SUV39H1, SVIP, SYN1, SYNGAP1, SYNJ2, SYNRG, SYP, TACSTD2, TADA1, TAF1A, TAF2, TAF4B, TAF5, TAF8, TAGAP, TAGLN2, TAL1, TAMALIN, TASOR2, TBC1D24, TBC1D7, TBC1D8, TCEANC, TCF4, TCF7, TCN2, TCTA, TDRD9, TEF, TENT4A, TENT5A, TEX10, TFAP2E, TFAP4, TGFA, TGS1, THAP3, THAP6, THBS1, THEM4, THNSL1, TIAM2, TICAM2, TIFAB, TIGAR, TIGD2, TIGD3, TIMM23B, TIMP1, TLR6, TM2D1, TM7SF2, TMEM131L, TMEM158, TMEM165, TMEM167B, TMEM170B, TMEM177, TMEM181, TMEM186, TMEM201, TMEM223, TMEM229B, TMEM255A, TMEM38A, TMEM40, TMEM45B, TMEM71, TMEM81, TMEM86A, TMEM88, TMEM8B, TMEM97, TMIGD3, TMT1B, TMUB2, TNFAIP6, TNFRSF10D, TNFRSF11A, TNFRSF12A, TNFSF14, TNFSF4, TNKS, TNNT1, TOB2, TOGARAM1, TOP1MT, TOPORS, TP53, TP53I3, TP53INP2, TP53RK, TPD52L2, TPST1, TPST2, TRAF5, TRANK1, TREM1, TREML1, TREML2, TRIB1, TRIM13, TRIM23, TRIM3, TRIM32, TRIM35, TRIM38, TRIM4, TRIM56, TRIM58, TRIM59, TRIM65, TRMO, TRMT10B, TRMT13, TRMT5, TRMT6, TRUB1, TSC1, TSC22D3, TSEN2, TSLIG3B, TSPAN2, TSPAN9, TSPYL1, TSTD2, TTC21A, TTC28, TTC32, TTI1, TTLL11, TUBA1A, TUBA1B, TUBA1C, TUBB1, TUBB2A, TUBB4B, TUT1, TWF1, TWNK, TXNRD3, UBALD2, UBE2F, UBE2J1, UBE2O, UBE3D, UBL5, UBR2, UBTD1, UBXN2A, UFM1, UGCG, UMPS, UNKL, UPP1, URB1, URB2, USB1, USP10, USP11, USP14, USP27X, USP28, USP31, USP35, USP42, USP49, USP54, USPL1, UTP15, UTP20, UTP23, UTP25, UTRN, VAMP2, VAMP5, VCAN, VMO1, VNN1, VNN2, VSIG4, VWA5A, WASF1, WDCP, WDHD1, WDR17, WDR25, WDR3, WDR36, WDR47, WDR5B, WDR75, WDR89, WDR91, WIPI1, WNT5B, WNT6, WRN, WWC3, XAB2, XPNPEP2, XPO5, XYLB, YKT6, YPEL5, ZBED3, ZBED5, ZBTB11, ZBTB20, ZBTB21, ZBTB22, ZBTB26, ZBTB3, ZBTB33, ZBTB38, ZBTB39, ZBTB40, ZBTB41, ZBTB45, ZBTB46, ZBTB5, ZBTB6, ZC3H10, ZC3H12A, ZC3H12C, ZC3H18, ZC3H6, ZCCHC10, ZCCHC24, ZCCHC4, ZCCHC8, ZDHHC20, ZFAND2A, ZFP14, ZFP3, ZFP30, ZFP36L2, ZFP62, ZFP82, ZFP90, ZFP92, ZFYVE1, ZFYVE26, ZKSCAN2, ZKSCAN4, ZKSCAN8, ZMYM4, ZMYND15, ZMYND8, ZNF101, ZNF107, ZNF12, ZNF121, ZNF124, ZNF132, ZNF134, ZNF138, ZNF14, ZNF141, ZNF148, ZNF155, ZNF16, ZNF160, ZNF169, ZNF17, ZNF175, ZNF180, ZNF181, ZNF182, ZNF184, ZNF189, ZNF197, ZNF2, ZNF200, ZNF202, ZNF212, ZNF217, ZNF22, ZNF222, ZNF224, ZNF225, ZNF230, ZNF232, ZNF234, ZNF235, ZNF24, ZNF248, ZNF250, ZNF253, ZNF254, ZNF256, ZNF264, ZNF273, ZNF275, ZNF283, ZNF292, ZNF3, ZNF302, ZNF304, ZNF322, ZNF324B, ZNF329, ZNF331, ZNF337, ZNF33A, ZNF33B, ZNF343, ZNF345, ZNF347, ZNF35, ZNF354C, ZNF366, ZNF37A, ZNF383, ZNF394, ZNF396, ZNF397, ZNF398, ZNF41, ZNF416, ZNF417, ZNF419, ZNF420, ZNF426, ZNF43, ZNF430, ZNF431, ZNF432, ZNF436, ZNF439, ZNF440, ZNF441, ZNF445, ZNF449, ZNF461, ZNF48, ZNF480, ZNF486, ZNF490, ZNF500, ZNF506, ZNF510, ZNF518A, ZNF525, ZNF526, ZNF527, ZNF528, ZNF529, ZNF530, ZNF543, ZNF544, ZNF546, ZNF547, ZNF549, ZNF550, ZNF551, ZNF552, ZNF554, ZNF555, ZNF557, ZNF562, ZNF563, ZNF565, ZNF566, ZNF57, ZNF570, ZNF574, ZNF582, ZNF584, ZNF587, ZNF594, ZNF595, ZNF597, ZNF600, ZNF605, ZNF606, ZNF614, ZNF615, ZNF616, ZNF618, ZNF619, ZNF623, ZNF624, ZNF627, ZNF628, ZNF629, ZNF641, ZNF644, ZNF646, ZNF649, ZNF652, ZNF653, ZNF671, ZNF674, ZNF675, ZNF677, ZNF678, ZNF680, ZNF689, ZNF69, ZNF691, ZNF696, ZNF7, ZNF70, ZNF701, ZNF703, ZNF710, ZNF713, ZNF721, ZNF736, ZNF738, ZNF74, ZNF740, ZNF749, ZNF761, ZNF764, ZNF766, ZNF770, ZNF772, ZNF773, ZNF775, ZNF776, ZNF780A, ZNF782, ZNF785, ZNF786, ZNF79, ZNF790, ZNF791, ZNF8, ZNF81, ZNF813, ZNF814, ZNF816, ZNF823, ZNF829, ZNF830, ZNF836, ZNF84, ZNF841, ZNF845, ZNF875, ZNF888, ZNF91, ZNF92, ZNF93, ZNFX1, ZNG1A, ZNHIT2, ZRANB3, ZSCAN12, ZSCAN18, ZSCAN2, ZSCAN26, ZSWIM3, ZXDA, ZXDB

Column: EJI-55-e202451387-s002.xlsx-MDS_vs_Old-Gene_stable_ID
Genes (153): ABCA5, ABCG1, ABTB3, ACOT7, ACSF2, ACSL1, ADAM19, ADAMTS2, ADARB1, ADGRG3, ADM, AFF3, AKAP7, ALOX5AP, ALPL, AMPH, ANXA3, APOL4, AQP9, ARHGAP29, ATP1B1, CAMK1D, CD209, CD72, CDK14, CEACAM3, CETP, CHD7, CIITA, CLEC4D, CLU, CLYBL, COL9A2, CORO2A, CPLANE1, CR1, CSGALNACT1, CXCL1, CXCL8, CXCR1, CYB561, CYP1B1, CYP2U1, CYP4F3, CYSLTR2, DAB2, DBP, DNPH1, EDNRB, ERBB2, ETV7, F12, F5, FAM151B, FAM20A, FKBP5, FN1, FSTL3, GPR84, H2BC12, HLA-DOA, HLA-DPA1, HLA-DPB1, HLX, IGFBP2, IMMP2L, IMPDH2, ITGA1, KCNE1, KCNG2, KIFC3, KLF12, KLHDC8B, LRG1, LRRC4, MAP4K1, MAPK13, MARS2, MCEMP1, MCM2, MCTP2, MFGE8, MGAM, MMP25, MMP9, MS4A4A, MTARC1, MTHFD1, MYO7A, NEMP2, NMNAT2, OLFML2B, ORM1, OSBPL1A, OTUD1, PAOX, PDE7B, PEBP1, PECR, PHLDA1, PIM1, PLA2G7, PLAAT4, PLBD1, PLD4, PLIN2, PNP, PNPLA1, PPARG, PROK2, PSMB9, PSME2, PTGFRN, REEP6, RETN, RGL4, RGMA, RNASE1, RNASE2, S100A12, S100A8, S100A9, SARS2, SCARF2, SCUBE1, SELL, SEMA6B, SERPINB2, SH3RF3, SLC16A7, SLC26A8, SLC2A8, SLC39A8, SLC47A1, SLC4A1, SLCO4C1, SMPD3, SOCS3, SORBS3, ST14, TCF19, TCN2, TDRD9, TMEM204, TMEM45B, TMT1B, TPST1, TRAPPC6A, TSPAN4, UBE2J1, VSIG4, WASF1, ZNF618

Column: EJI-55-e202451387-s002.xlsx-MDS_vs_Old-Gene_name
Genes (152): ABCA5, ABCG1, ABTB3, ACOT7, ACSF2, ACSL1, ADAM19, ADAMTS2, ADARB1, ADGRG3, ADM, AFF3, AKAP7, ALOX5AP, ALPL, AMPH, ANXA3, APOL4, AQP9, ARHGAP29, ATP1B1, CAMK1D, CD209, CD72, CDK14, CEACAM3, CETP, CHD7, CIITA, CLEC4D, CLU, CLYBL, COL9A2, CORO2A, CPLANE1, CR1, CSGALNACT1, CXCL1, CXCL8, CXCR1, CYB561, CYP1B1, CYP2U1, CYP4F3, CYSLTR2, DAB2, DBP, DNPH1, EDNRB, ERBB2, ETV7, F12, F5, FAM151B, FAM20A, FKBP5, FN1, FSTL3, GPR84, H2BC12, HLA-DOA, HLA-DPA1, HLA-DPB1, HLX, IGFBP2, IMMP2L, IMPDH2, ITGA1, KCNE1, KCNG2, KIFC3, KLF12, KLHDC8B, LRG1, LRRC4, MAP4K1, MAPK13, MARS2, MCEMP1, MCM2, MCTP2, MFGE8, MGAM, MMP25, MMP9, MS4A4A, MTHFD1, MYO7A, NEMP2, NMNAT2, OLFML2B, ORM1, OSBPL1A, OTUD1, PAOX, PDE7B, PEBP1, PECR, PHLDA1, PIM1, PLA2G7, PLAAT4, PLBD1, PLD4, PLIN2, PNP, PNPLA1, PPARG, PROK2, PSMB9, PSME2, PTGFRN, REEP6, RETN, RGL4, RGMA, RNASE1, RNASE2, S100A12, S100A8, S100A9, SARS2, SCARF2, SCUBE1, SELL, SEMA6B, SERPINB2, SH3RF3, SLC16A7, SLC26A8, SLC2A8, SLC39A8, SLC47A1, SLC4A1, SLCO4C1, SMPD3, SOCS3, SORBS3, ST14, TCF19, TCN2, TDRD9, TMEM204, TMEM45B, TMT1B, TPST1, TRAPPC6A, TSPAN4, UBE2J1, VSIG4, WASF1, ZNF618
